Paper: PMC6657138
Source: Rummagene, which extracts columns of genes from supplementary tables. Genes are given as human symbols even where the study used another organism, and not in the table's order.

Column: 12913_2019_4205_MOESM1_ESM.docx-0-G_Self-efficacy_and_Job_Satisfaction
Caption: are available publicly [37]; additional modules used in this analysis are in Additional files **1**  Health worker survey: self-efficacy and job satisfaction module. Module from health worker survey used to generate self-efficacy and job satisfaction scores not included in the publicly available health worker survey. (DOCX 19 kb)
Genes (6): BAG6 C6orf47 CLIC1 GPANK1 MSH5 PRB3
